Gene lists read by software from the paper's tables and supplementary files (Rummagene). Names were converted to human gene symbols, whatever the organism studied; row order is not kept.

Genes (2432): ELN BLK CRELD1 EHMT1 ATP13A2 CBL IL6 KMT2A GNPTG APOC3 CASP8 PRPF3 LCAT SLITRK1 VPS13A CRTAP PLCD1 GRHPR FGF9 SNRPN B4GALT7 TGFB2 CTC1 AMELX CFD PDHA1 FANCC CC2D1A FKRP RBM28 RET CXCL9 IKBKG RAD9A CBX2 IMPDH1 GP1BA SNAI2 PIGA CEP57 KCNJ13 MAN2B1 CDH23 SST PAH HSD3B7 RPS6KB1 HOXA11 TRPV3 BSND HIC1 TMPO TMEM43 ATM RSPH4A PPP3CA UPB1 MAF AVPR2 HTRA1 MMP13 LTBP3 COMP DYNC1H1 GNB1 NAA10 RIPK4 SLC23A1 PSPH CCT5 HBA1 CHN1 PALB2 MKKS PMS2 SERPINF2 GORAB SRD5A3 EFEMP2 PCSK5 GRN CEBPA SUCLG1 UPF3B MMP1 PRICKLE2 FA2H CHRNE TAFAZZIN GPI PMP22 UCP2 LHX4 RNASEH2A SLC10A2 SEMA3E RDH12 TCF3 CTDP1 SLC25A19 EVC ISCU NHERF1 C8A ARSL SHOC2 ALDH5A1 ACE COL4A3 PRF1 FUCA1 FGD1 RAX2 IL5 ZFYVE27 SLC1A1 CDT1 FTSJ1 PRICKLE1 CFTR CLCN1 TRPM6 GSK3B F2RL3 PTEN SLC2A2 CATSPER1 HEPACAM CISD2 GPR143 PUS1 MATN3 RPS10 NAGA AIFM1 CKM RAB3GAP1 SFTPC AHR IDS ACO2 NUP62 ABCD4 NKX2-1 NCK1 COL8A2 ERCC8 PHGDH SERPINB6 CYP2B6 PLA2G7 HOXA1 KRT86 CP TBX6 EGF PITPNM3 RPL27A KCNQ4 RHAG RANBP2 GALC SCP2 POLG MTPAP INS MYH11 TERT MEF2D RNASEH2B TBX5 NEB AK2 MYO6 THRB CDON MAOA MYO1E FYCO1 CBFB FTL CCN2 GUCA1B TFG ACTG1 MFSD8 PRSS56 CRYBA1 ACAT1 SNAP29 CNGB3 NDUFAF2 EZH2 CRHR1 PIBF1 COL6A3 RGS2 CFI ATP6AP2 ATP5F1B ERF COX4I2 ARL13B YARS1 DHH COQ8A ATCAY MLH1 HPRT1 TRAPPC9 GATA1 ACADVL IGFALS GJA8 ATP2B3 AICDA GABRD ITGA2 RECQL4 TGM6 IL11RA PDE6H DARS2 LRAT IL10 CRLF1 HPS1 FSCN2 MGP DSP BUB1B TMPRSS6 GK SLC5A1 STRC VCP CAPN3 CYBB SCN2A TBX21 SIX3 IKZF4 ZNF513 DIAPH2 D2HGDH LAMA3 ABCA4 MRPS16 SEC23A ALK PROM1 EDA SLC34A2 SOX10 ECE1 SOCS3 C7 ALPG BMPR1B GUSB CDC73 PRDM5 SLC30A2 PIGM RXRA NOBOX ALDH7A1 TGM5 TBX22 HLCS KMT2D TJP2 TINF2 ATP8B1 MED12 CCR5 BTD GNAT1 STX11 PLA2G6 PLOD1 F2 USH2A TRH NPY TSEN2 NLGN4X ARG1 C19orf12 ALAS1 SELENON BAG1 FANCF DHDDS SUMO1 CREB1 PIKFYVE MPL IQCB1 AK1 SLC25A38 LMF1 RTN2 PAX8 RNF213 FGD4 RSPO4 SRF CACNA1H TEAD1 LIG4 AIPL1 RSPO1 LHCGR NGF PDGFRA DLG4 L1CAM TIMM8A DYNC2H1 SLC4A11 TMEM216 PPP2R2B MAGT1 PLEKHM1 SMN1 ADORA1 TOPORS TUBA1A LTBP4 SOX9 CA4 CD40LG GRHL2 GM2A PTCH1 RB1 AMT MECP2 RNF135 HPX IL10RA CNNM4 IRAK4 SLC12A3 IL2RG PTGES2 TNFRSF11B CRKL CFC1 DIO1 TRIM32 SPATA16 SCN8A FCGR3B SIRT1 HAL KCTD7 LTF CYP27A1 COG1 SKI CLN8 NHEJ1 KNG1 ITGA6 CCR3 IRAK3 PCDH19 HADHB ACSL4 C1R HDAC8 KCNV2 ITGB2 PRSS12 SMOC1 MYBPC1 MPO TSHR ALDH4A1 GLYCTK FERMT1 COL3A1 TBC1D24 AKAP10 COL4A4 MUC1 TBX3 NT5E TUSC3 VHL RGR LRP2 TNNI3 L2HGDH TNNT1 GFAP ITPA CTNS PLOD3 MYH14 ATL1 CHRDL1 FOXN1 TLR3 HOXD10 DCX COL18A1 ADAMTSL4 SNTA1 ITK PCSK9 CFH LIFR LYST NQO2 ZAP70 TLR9 SLC29A3 MSN POF1B SOX2 ESRRB ANGPTL3 SPTLC1 TARDBP OPN1SW COL7A1 REN TSFM SCN3A SLC5A2 SCARB2 ITGAM ASS1 ALOXE3 FMO3 GCG EPB42 KRT2 PITX3 SLC37A4 RPS6KA3 SBF2 EDAR ALG11 CYP2C8 MSH6 NOD2 CELA3B TH EGR2 HMGCL ASPSCR1 SLC26A3 PPARA ANK2 ADIPOQ TFR2 GRIN2B MASP2 PRKCE AGA KCNA5 ABAT YARS2 TRPV1 ADGRG1 KRT7 MCPH1 ZNF81 CLEC7A PROC MME SCN1B KCNC3 ABCG5 ZFYVE26 VMA21 ST3GAL5 ERBB3 XYLT2 PLA2G4A RBM20 CASK CDC6 ALDOA IHH SLC25A20 PAPSS2 PINK1 IMPA2 TNFRSF1B F8 TYROBP CLEC5A TYMS GRHL3 ABHD5 GCNT2 MGME1 CRYGC CFL2 CISH POR ADAMTS10 SLC11A2 TLR4 PSAP INVS ACTA2 OTX2 TNNT2 SLC17A5 GH1 RPS17 HPS5 ERCC1 ATP6V0A2 FGF10 LOXL1 LINGO1 SEPTIN9 RPL11 HINT1 PTGDR FLI1 LDB3 EIF4G1 EDN3 SERPING1 DBH SLC2A9 TBX19 DPM3 MCEE DLX5 ROBO2 RHO IMPG2 SGSH MASTL MBL2 MOGS GCH1 ITGB3 NT5C2 CETP TAT USF1 MFN2 VDAC1 ZDHHC13 INPPL1 SMO SUCLA2 GARS1 BRIP1 TGFA UNG APC F12 ENAM STIL CSRP3 HPGD C1QC CTNNB1 VCL NCF2 F7 EPOR F10 STRADA TUBB4A PANK2 AARS2 SDHAF2 DNAH5 TCF12 NECTIN1 ELP1 DRD2 NEK1 FKTN FOXF1 GP6 CTH HTT DRD5 SEMA4A TRIOBP ACOX1 BRCA1 PDHB PTPRQ FOXP1 NT5C3A CERKL BDNF TPI1 GPX4 POLG2 NOS2 AURKA FZD4 TRIM37 WDR36 FANCI GSS GCKR ATP2B2 NOTCH1 TUBA8 LEPR FLT1 ATP2A1 PLAG1 NBEAL2 PCNT CRB1 CTSA TOR1A CDAN1 SI IGF2 TPRN SEM1 CHI3L1 DTNA NPHS2 PRL TBP MC1R CBLIF TAGAP PDX1 CHST3 CD247 PAK3 IGHMBP2 CYP2C19 TREX1 AMH CHM SLC19A3 OAT JAG1 IQSEC2 RNASEH2C SUMO4 WNT5A NOG NPHP1 TTR DNAJB6 HJV AGPAT2 CRYBB1 DNMT3A BMP15 ADCY5 FBP1 IL1A CYP27B1 KIF22 COL4A6 CYP19A1 NKX2-5 LIPH ALDH16A1 RASA1 KCNQ3 GAPDH CLCN7 MEF2A ATXN3 B4GALT1 SH3BP2 COL1A2 CARD14 ZNF644 RUNX2 PKD1 PKP2 GNRHR RP2 RP9 COL2A1 PDE8B ESCO2 CAV1 PREP SCARF2 MTRR ANO5 COL1A1 GRIN2A THAP1 IL4 CST3 AMPD3 KRAS CUL7 CPT2 BPNT2 PON1 POU1F1 CYP24A1 KCNE2 WDR35 PLG EDN1 TRPM1 KDM5C DMD SLC19A2 PARP1 ADAM9 NDP ALX1 DES MGAT2 SLC25A15 RNASET2 IFNAR1 CEACAM16 FADD ADH7 CXCR4 CRADD LMX1B LHX3 GRM6 BIRC5 ASPA OPRD1 GLUD1 OFD1 EXT2 XBP1 CSF2RA EBP RGS9 BLNK COLQ IRF6 ADGRV1 AGL HBG2 KRT74 HPD MEFV PPOX KCNE1 CBS RAPSN SMAD2 EPM2A CCNQ ANK1 SMPD1 SNX3 GCDH DCAF17 ALX4 ANG ETFB C6 CDH3 KLF11 CHMP4B SLC20A2 CACNA1A ALG12 SH3TC2 ALDH18A1 XPNPEP3 SPART CYP2C18 ALG9 FOXC2 SLC52A3 ALB EXOSC3 LGALS9 SPECC1L PCDH15 RAB3GAP2 GBP1 DLL3 P2RY12 CD79B TSC2 PRPF6 GSTA4 TWIST1 MAP3K1 MEF2C VANGL1 NHS CRYAA PDHX IYD SETBP1 ARSB DSC2 MIF GJC2 ACTN4 DHODH SIL1 DIABLO CLDN14 PIK3R1 KDM1A NPC2 KCNJ18 OPTN CYP1B1 TP63 GFER DNM1L PSTPIP1 MSTN PLCB1 TRPS1 KLF1 TGFB3 PAX9 TMEM67 RPL5 ADGRG6 F11 GFM1 CCBE1 ALDH3A2 MRPS22 RFT1 SCARB1 UBE2A GAN TBX15 GSTZ1 EMG1 ZIC2 RAB7A SLC12A6 SLC9A4 RPL35A ARFGEF2 SHANK3 EPCAM TBX1 CTSD DMGDH NAB2 DMP1 ATIC GFI1 EPB41L1 MST1 TREH ARHGEF10 CD46 B3GLCT PARK7 DAG1 COL5A2 MYL2 ERCC3 AKR1C2 ADSL SYT14 GGCX CACNA2D2 NIPA1 PNKD TUFM PROS1 SP110 VIM CLCF1 GPHN SYN1 CHST14 GSN BEST1 DIAPH3 CACNB2 CSF3 SLC5A8 GLI2 MX1 SLC35A1 ADAM10 OTOA GNMT IER3IP1 PIGL TG MPDU1 BEAN1 SLC26A9 CPT1A UNC13D CLDN1 CPAP OXCT1 PTF1A RAB18 CAV3 TTC8 NFKB1 TF LCA5 FOXJ1 PDE11A STXBP1 USH1G ANKRD11 GATA2 AMMECR1 CRYAB KCNMA1 TULP1 S100B TXN SYNE2 SMS FGA KCNJ10 PPT1 GLI3 MKS1 FGF8 ADAMTS17 MCOLN1 MED23 DNAJC19 SCN4B TMIE IGBP1 COL4A1 HDLBP SLURP1 SIAE CD151 GGT1 CD59 SOCS2 SLC25A3 TNFRSF1A PRRT2 BMP7 KIF5A TSEN34 ITGA7 SEC63 B2M LEMD3 PAFAH1B1 RUNX1 SERPINA7 WDR45 PNPLA2 PHKA1 TTC19 GIGYF2 SIVA1 ADRB2 RPL10 IFT122 WDR62 SAR1B CLCN2 TACR1 NDRG1 PLEKHA7 PTS MSLN HCRT POLR3A PNPLA3 CYBA JPH2 SPG11 CCDC91 BMP4 KHK SGCD HMOX1 SLC11A1 HSD3B2 GJB6 KITLG SCD KRT16 BMP2 GRIK2 KIT SGCA RNF170 C3 UBR1 AKT2 UTS2 KANK1 MCCC1 TNC EDNRB PDP1 WAS DPM1 MUTYH GABRB1 AP4M1 CALM2 FH SLC7A7 NF2 PGM1 TIRAP TWNK SLC46A1 TPK1 CYP2C9 ESR2 OCRL GRXCR1 GDF1 HIF1A NEU1 GAA SLC6A19 ASAH1 POMGNT1 FBN2 MYLK TUBB2B ATP7A KBTBD13 CLN5 NIPBL GNPTAB SLC1A3 RYR2 HGSNAT ELOVL4 WDR72 GDAP1 GALNS GALE CARD9 KLHL7 PDE6A USB1 PCK1 MCM6 DNAI2 CC2D2A TSPAN7 OPN1MW3 PRRX1 CACNA1F PPARG ARSA PSEN2 RPIA IRX5 F9 SUOX BCS1L FIP1L1 NPC1 RSPH9 CD40 TRPM7 THBS2 CYB5A FLVCR2 SGCG FECH SACS MERTK SLC25A12 SBDS NAGS ATP1A3 RFX6 NEXN CD4 SLC14A1 UROC1 PFKM ILDR1 FOXP2 MYH7 SERPINE1 IL2 CYP21A2 MTHFR APOA5 MBTPS2 MYL3 BAX FBXO7 ANKH FLNB KLKB1 JUP AP1S2 SLC6A8 HSD17B3 TAC1 PLN RPS14 SERPINB2 MTR POMT2 RDX RPS19 KRT3 HSPB1 CHRNA2 CYP4F22 PEPD ABCB1 SPRED1 NIPAL4 SNRNP200 FLG LMNB1 PLA2G5 HSPH1 TXNRD1 CLN3 SH2D1A MTM1 CDKAL1 CHEK2 RBP4 KIF7 PRPS1 RPE65 CHUK TMC1 CHRM4 MAOB LPAR1 ETHE1 WFS1 WDR19 MMADHC TGIF1 KIAA0319 IVD TRIP11 MMAA MC3R SRY EYA4 KCNMB1 RAF1 ENTPD6 MPZ NLRP1 IL11 NFKBIA AURKC GNAI3 ABCA3 SEC23B GAD1 RS1 DDOST SDHB CBLB CNDP1 DNM2 LRRK2 DYSF MSX2 MLH3 FTO RAC2 TGFBI BFSP1 ZBTB24 AGRN NPHP3 IGF1 CNTNAP2 CTNNA1 APOB ACY1 CYP4V2 KRT75 GSDME INF2 MYC CDH15 CLCNKB NTRK2 DNMT1 LPL FLT4 TRPA1 TCAP STRA6 FBLN5 WRAP53 SNIP1 HPGDS ANTXR2 ABCB7 SPTBN2 EPX OCA2 GNS GNAT2 OPHN1 ERCC4 OPA3 HK1 HNF1A KIF1A NEFL SLC67A1 RPS26 OSMR GPX3 DMPK MYF6 TGM2 UGT1A1 QDPR LFNG ADAM17 NOS1 NTRK1 IL1RN CLDN19 IL23R ERCC5 CCDC50 PLAGL1 ITM2B CAT GLIS2 FERMT3 PACRG PIWIL4 NODAL SFRP2 FRMD7 POU4F3 SPTAN1 SYNE1 SARDH SOD1 ATP6V1B1 HEXB EGR1 SLC39A13 EPAS1 FAN1 RBM10 SLC6A4 TYR IL31RA TKT UCHL1 GALNT12 DNAL1 WNK1 GRIA2 MAPK10 CRX APTX GJB2 GHRHR LAMP2 FGF2 WNT10A CHRNB2 MSRB3 TECTA AIRE VPS45 C1GALT1C1 PIK3R2 MYO7A MAPK1 TPP1 EFTUD2 APOE TNPO3 HOXA13 AARS1 CSTB AQP2 KRT1 TRPV4 DNAI1 GNA11 SUMF1 CD8A PEX2 PEX14 ASL CHMP2B SIX1 HMGB1 EFNB1 MPV17 HGF PHOX2A SERPIND1 GDF6 ORC4 ST3GAL3 ZNF750 IL17F CACNA2D4 SYP CTSK PHKA2 KRT10 PIGV KRT17 PHEX IDUA DUOXA2 ANKRD1 HYAL1 UMOD PKD2 AP5Z1 SERPINH1 NMNAT1 POMC GLE1 TRPM4 CA2 CRBN NHP2 ZEB2 DHTKD1 COL9A3 CPN1 GBE1 CDH1 TSC1 NDUFS3 ITGB4 LAMB3 VPS13B AXIN2 LMNA PRKCG NSD1 NEK8 POLR3B HOXA2 AP2S1 EMX2 RETSAT AGXT FHL1 PSAT1 SCN4A SPINT2 CGA F13A1 TNFRSF11A PORCN RAD50 ALPL CYSLTR1 LPIN1 XRCC1 NLGN3 CLCNKA GABRA1 ACADS APCDD1 WHRN NPSR1 NPY1R KCNH2 CCN6 SAT1 CLDN7 MAMLD1 MSMB SAMHD1 DSG2 SRD5A2 SETX CD320 UROS TAS2R38 HIBCH DOCK8 GCK PPIB POU3F4 PLAU FN1 C9 HYLS1 MMP21 ALG1 VIP SAMD9 MEN1 PCK2 IFNB1 MYBPC3 CRYGD PHYH RPGR VSX2 LCT MRPL3 HSPB8 AR RAG1 KDR YBX1 SHOX CYP11B1 PIP5K1C ALS2 COLEC11 CHIT1 LBP DIAPH1 SLC33A1 DRD4 BPGM FANCD2 MYH2 SLC35C1 IGF1R B4GALNT1 MOCOS HESX1 TPH2 ENPP1 BCL2L1 PYGL HNF1B CHRNG SKIC3 OGDH ATP1A2 PHF8 DNAAF1 KIFBP MSH2 CASQ2 DNAAF3 G6PC3 GDNF FBN1 DSC3 LEFTY2 TSLP EHBP1 KRT5 VWF RP1L1 REEP1 PTH LORICRIN MAFB HBA2 PSCA SMAD9 SDHA MRE11 PQBP1 ZDHHC15 ALG2 P4HB RP1 SPG21 SCN9A ST14 CRYBA4 HGD IL7 CD96 CILK1 CFP MSX1 VLDLR FAM111A CD36 CNGA3 ITPR1 MPI BICC1 MAK CIB2 COL9A2 NPHP4 POU6F2 KCNJ5 CSF2 PRPF8 OTC UROD ALMS1 SH3PXD2B IFNA2 HCN4 JPH3 GNE ACAN SUPV3L1 SHH AP3B1 CCND1 VKORC1 FGF23 NCF1 PMM2 SPARC AFG3L2 SPTA1 FOXL2 GJB1 PTPRD FAH HRG CNNM2 TNNC1 GLMN NOS1AP GOSR2 CDHR1 ADCY10 NR3C2 PHOX2B PLEKHG5 MIPOL1 AUH SLC16A2 SACK1H SCO1 PPARGC1A SMAD4 PKP1 BFSP2 TFAP2B JAM3 BBS5 SLC29A1 PC GPC6 CA12 NR0B1 SDHC SUGCT TGM1 PKLR PCBD1 EGFR LGI1 CRPPA NR5A1 GJA1 EIF2AK3 GRM5 MYO5A CSF1R ACTC1 XK PRKDC PRKAG2 AGXT2 PRPH2 DHFR TNIP1 MMP9 ATPAF2 MET LIPC GALT ABCA12 VDR LAMA2 TNFSF11 WASHC5 GCLC SERPINF1 IFNGR1 SLC40A1 ACVR2B HSD17B10 CEBPE ALG6 PRNP AVP GSTM1 TIMP3 LPA F13B GALK1 NPR2 RAD51C SOST LYZ CEP152 IFT80 TACR2 FOXE3 LPIN2 CYP26B1 ACSF3 ZNF469 JUN PDE6B FLNC NRL MAX GATA6 KLK3 CES1 TSHB GATM PGAM2 SHROOM4 UBE2N SIGMAR1 PRDX1 XPC BRCA2 SPR PTGS2 SFTPB STOX1 GNPAT GJB3 TBXA2R HP MYOZ2 LDHB HCFC1 MEGF10 BCL2 SIX5 LRRC51 DSPP XPA GAMT KLHL3 PCCB GLUL UMPS HYCC1 IDH1 CACNG2 TMPRSS15 HARS1 GLIS3 KRT4 TYRP1 TRPC6 NOS3 HSPB3 EYA1 AKR1D1 FOXG1 CRYBB3 CHRM3 TFAP2A PTGS1 ALDH2 CYP11A1 SLC4A1 COL6A2 HCCS AGT BAP1 F2RL1 HSP90AA1 UBA1 PRG4 PCARE FIGLA GJA5 SYCP3 TOP2A HPSE2 CLDN16 ADCYAP1 NSUN2 ALAD SOX3 C5 DRD3 RETREG1 MAN1B1 PLCE1 DDB2 KRT18 TSPAN12 NFE2L2 HSD17B4 FLNA STAT3 RPS24 HOXD13 SECISBP2 CLCN5 FUT2 MAT1A FRAS1 SLC6A14 STAT1 RAX CUL3 STXBP2 RPGRIP1 TGFBR2 ABCG8 FGF7 CORIN ZMPSTE24 SLC34A1 CD207 TTN HAMP SEMA3C DUOX2 SMCHD1 MPLKIP LIPA COG4 SLC2A10 LDLR LIAS FOXD3 TSPYL1 LMBR1 MRAP NRAS WT1 IL1B PHKG2 KIF1B IL7R SLC26A2 EPHB2 INSR ACTN2 GPD1L C8B PHKB TTC21B FUS COL4A5 TCN2 DDX11 MCAM KRT14 ECM1 TGFBR1 PABPN1 CCM2 CYP3A5 MYCN DDC ZIC3 MYO15A WNT3 PTH1R KCNT1 SALL1 IFIH1 SGCB HMGCS2 CLN6 RASGRP3 B3GAT3 CHRNA4 MVK CEL MYOT ZEB1 ATRX VIPAS39 CD69 FAS DOLK GDF5 KYNU UBB DPYSL2 ANO6 WNT4 APRT TPM3 SLC2A1 CYP11B2 DICER1 IL36RN CASP7 NAGLU ALDH6A1 CORO1A RLBP1 NF1 LEF1 MID1 HSD11B2 IFT140 TPM2 SMPX NPHS1 MMP20 SLCO2A1 GBA1 GPSM2 CTLA4 PAX3 AFF2 DEPDC5 SLC25A4 CIZ1 GATA3 TBXAS1 FCER2 PAX2 DLD MYO3A LDLRAP1 NR2E3 DLAT CDK6 BHMT KIF1C SMARCA2 CLRN1 WNT10B GABRG2 ACVRL1 AMN PDE6G LRP4 CYB5R3 GRIN1 FSHR CDKN2A BAG3 SMARCAL1 CPA6 TRMU SLC9A6 CD209 TGFB1 DIP2B PRKN MARVELD2 BIN1 PVR TTBK2 ARHGEF9 UBE3A SCN5A NPPA NOTCH3 PNPO GUCA1A ACADSB ZBTB16 SLC17A8 PHF6 DNAJC5 JAK2 PAX6 DCTN1 GPR179 POLR1D STAT5B ERCC2 EFEMP1 CHRND POLD1 MED25 SCNN1A RBM8A EPB41 TDP1 COCH HSPA4 HTRA2 LMNB2 FANCA PPFIBP1 DDR2 OBSL1 DPAGT1 SMAD3 NTF4 MAPK8 SLC22A5 SNCA SCN3B CYCS TSEN54 TALDO1 ACP5 BRWD3 SMC3 LHB ARL6 HSF4 APP MLC1 EDNRA ZC3H12A ABCB6 SOBP PGK1 MED17 NFU1 USH1C CDKN1B LITAF LAMC1 FOXO1 CHD7 ZFPM2 DNMT3B ATP2A2 NYX ALG8 PRSS1 HFE DCXR SLC39A4 ROBO3 SLC22A4 CYP17A1 RHD MYH6 SYNGAP1 OPN1LW CXCR2 SPRY2 PRCD COG5 CCNA1 SLC6A2 DLX3 KRT85 WRN F5 PLEC ZDHHC9 SOX17 KRIT1 PXN KIRREL3 KCNJ1 PLOD2 RD3 SLC35D1 DSG1 GP9 FANCB PRKRA OXT SOX18 RIMS1 PRKAG3 PTGER3 UTP4 LAMC3 PITX2 IL2RA BTK FGF3 RBMY1A1 SCN10A HTR2A SMC1A DHCR24 RAB23 CHSY1 MYO1A SCN1A TPO MMACHC PNP EPO SLC8A1 IDH3B OSTM1 ACAD9 CREBBP SCNN1G PLP1 NEDD4 CYP1A1 ZNF41 HBB MMUT STIM1 PLAT ATP2C1 CASP10 CYLD GHSR SH2B3 MS4A1 ADORA2A WNT7A CTSC LOXHD1 TUBB3 BANF1 GHR PEX7 LBR TACSTD2 COL4A2 PCSK1 TYK2 AGGF1 ACVR1 GRIA3 TMC6 MKRN3 DYM COG7 ABCC2 TRAF3IP2 PEX5 ADAMTS2 ABCC9 GYG1 NR5A2 ZNF592 FANCE AAAS LPAR6 HR NEUROG3 FGFR3 CFLAR TPMT CD14 AKT1 CS SPTLC2 AASS PRDX4 BCOR ACTB TLL1 AHCY POMP GYS2 OPA1 HSPD1 DCN FGFR2 VPS35 ABHD12 MEPE NR3C1 FGFR1 AS3MT ABCC8 CNTN1 CDKL5 GJA3 SIX6 CASR FANCG TIMM10 CNBP EPG5 EZR PIK3CA KANSL1 ITGB6 AGPS PTHLH NOP10 CANT1 DNM1 NLRP3 ATXN10 AMER1 G6PC1 PRKAB1 SLC34A3 ATR MYD88 STS EYS HOGA1 PJVK CLEC16A INPP5E RYR1 HDAC5 FREM1 SLC12A1 CX3CR1 NSDHL TFPI GDI1 MTAP CNGB1 RELN ACHE CUL4B HEXA ITPKC IRS1 FOXP3 POLR1C AMACR HNF4A ABCB4 LTBP2 TEK CASP3 ARX DPP6 CAVIN1 NECTIN4 CYP3A4 POT1 FXYD2 CFAP418 G6PD PTPN14 C1S PIGN CYP2R1 MTMR2 FMR1 TBX20 CPS1 CEP290 IL10RB GYS1 PAX4 CALR3 ASNS TNFRSF10A MCFD2 FSHB CYP2E1 TUBB1 SDHAF1 KIF21A TNFRSF13B PNPLA6 POLH SMARCA4 GLB1 SARS2 STAT5A GFPT1 ZNF365 TTPA APOL1 HMGA2 SLC4A10 AANAT HPS3 LMBRD1 VAPB NPPB SPAST KCNK9 PSEN1 HOXA3 STK11 NDUFA13 RRM2B KCNQ2 PDYN ATP5F1A TRAPPC2 BMPR2 RIN2 SLC25A13 ATP5F1E CA8 SEPSECS RFXANK TMEM126A ALAS2 EXT1 AGTR2 AKAP9 VEGFA SPTB DCLRE1C CRH ACAD8 FOLR1 CACNA1C TAF1 B9D2 FZD6 PTPN2 CDK4 GNAS EIF2B2 XDH ANOS1 RAB27A COL11A1 MYH8 GIPC3 DNAJA1 BCHE SRPX2 GRK1 UBQLN2 NDUFV2 SERPINC1 KCNJ11 CRYBB2 ADA CYP2A6 SERPINI1 SPG7 FXN LDHA CRISP3 IL1RAPL1 HMX1 LAMTOR2 MYH9 PRSS3 EPHA2 CNR1 SLC5A5 ERCC6 KCNA1 HADH PYCR1 MS4A2 PROK2 SDHD XIAP POMT1 FLVCR1 DIS3L2 LRP5 CACNA1S PAK2 CYP7B1 KARS1 ILK TMEM138 TMPRSS3 PRODH NME8 PYGM LRPPRC TECPR2 GUCY2D HES7 TBX4 MITF BMPER GABRB3 SLC27A4 SLC25A22 ALDOB PDE6C CHST6 CXCL12 SPINK1 S100A6 ALG3 ACADM DKC1 TMEM70 CABP4 ERAP1 CSNK1D ENO3 DHCR7 RAI1 PRKAR1A LARGE1 TBXT SOS1 CPOX MESP2 NEUROD1 CDK5RAP2 ERBB2 UNC93B1 KCNQ1 GDF3 CNGA1 HUWE1 HSD11B1 TP53 RARS2 FBLN1 TPM1 DNAH11 NCF4 ITCH DCTN4 GNAI2 XPNPEP2 ESPN RNF168 UBIAD1 ABCA1 MTRFR ACTA1 SC5D CSF3R GLA ADAMTS18 SLC16A12 BRAF DCC FOXC1 HDAC2 ARHGEF6 TIMP1 PTPN11 BMPR1A BSCL2 LAMB2 CAPN10 SLC4A4 RHBDF2 AHI1 MYH3 MLPH NKX3-2 IRF5 PER2 PDCD10 AXIN1 PDGFRB PNKP ADAMTSL2 CHRM2 USP26 RAB39B MMP2 MBD5 KERA DNAAF2 SLC3A1 ROR2 TDO2 FGF14 FLCN ADAR PPIF MYO5B NBN WNK4 ANO10 TFRC TECR PTGFR ZMYM2 FKBP10 HSPG2 AMPD1 ADK NOTCH2 RPS7 RPGRIP1L CACNB4 IFNG OTOF BPIFA1 KCNE3 PPP2CA MTTP ORC6 CAPN5 TNXB ASPG SNAP25 SALL4 MED13L CHAT VSX1 ESR1 MANBA NNT COG8 NDUFS8 KCNJ2 COL10A1 ZFAND6 NLRP12 BMP6 THBD APOC2 GATA4 FIG4 DPYD WDR81 EGLN1 MMAB RAB40AL IDH2 ELANE KIF11 ASPM SLC26A4 ABCC6 DPYS SERPINA1
Column: mmc4.xlsx-3_disease-Human_gene
Caption: Supplementary material

Paper: PMC4528069 (part 1 of 5)
